Paper: PMC7099798
Source: Rummagene, which extracts columns of genes from supplementary tables. Genes are given as human symbols even where the study used another organism, and not in the table's order.

Column: 12920_2020_693_MOESM5_ESM.csv--Gene_Symbol
Caption: information about autism-related genes involving mutation genes, mutation type and related supporting documents (Fig. **S1**)  Additional file 5: Table S1. The autism gene list
Genes (1872): A2M, AADACL2, ABAT, ABCA1, ABCA10, ABCA12, ABCA13, ABCA2, ABCA7, ABCB5, ABCC12, ABI2, ABI3BP, ABTB3, ACACB, ACADSB, ACE, ACE2, ACHE, ACTN4, ACTR3C, ACY1, ADA, ADA2, ADAM22, ADAM33, ADAMTS18, ADARB1, ADCY3, ADCY5, ADCY9, ADD3, ADGRF1, ADGRG4, ADGRL2, ADGRV1, ADH1A, ADH1B, ADH1C, ADH4, ADH5, ADH6, ADH7, ADIPOQ, ADK, ADNP, ADORA2A, ADORA3, ADRB2, ADSL, AFF2, AFF4, AFG2B, AFP, AGAP1, AGAP2, AGBL4, AGK, AGL, AGMO, AGO1, AGO4, AGTR2, AGXT2, AHDC1, AHI1, AHNAK, AHNAK2, AHRR, AKAP13, AKAP8, AKAP8L, AKAP9, AKT1, ALDH1A3, ALDH5A1, ALDOA, ALG6, ALOX5AP, ALS2, ALX1, AMBRA1, AMD1, AMOTL1, AMPD1, AMT, ANAPC10, ANK2, ANK3, ANKRD11, ANKS1A, ANKS1B, ANKS3, ANO3, ANO5, ANOS1, ANP32A, ANTXR1, ANTXR2, ANXA1, AOC1, AP1S2, AP3B2, APBA2, APC, APC2, APH1A, APOC3, APP, AQP4, AR, AREG, AREL1, ARHGAP11B, ARHGAP15, ARHGAP24, ARHGAP30, ARHGAP32, ARHGAP33, ARHGAP45, ARHGAP5, ARHGEF10, ARHGEF16, ARHGEF3, ARHGEF4, ARHGEF6, ARHGEF9, ARID1B, ARID5A, ARL6IP6, ARNT2, ARSA, ARSF, ARSH, ARSK, ARX, ASB1, ASB9, ASH1L, ASMT, ASMTL, ASPH, ASPM, ASS1, ASTN1, ASTN2, ASXL3, ATG7, ATP10A, ATP10D, ATP11B, ATP13A4, ATP13A5, ATP1A3, ATP1B1, ATP2B2, ATP2B3, ATP2B4, ATP5MJ, ATP6V0A2, ATP8A1, ATRNL1, ATRX, ATXN7, AUP1, AUTS2, AVP, AVPR1A, AVPR1B, AVPR2, AZGP1, B3GALT6, B4GALT1, BAIAP2, BAZ2B, BBS1, BBS4, BCAP31, BCAS1, BCAS2, BCKDK, BCL11A, BCL2, BCL2L11, BCLAF1, BCOR, BCORL1, BDNF, BEND2, BICDL1, BIN1, BIRC3, BIRC6, BLTP2, BMAL1, BMAL2, BMP2K, BOC, BOLA2, BPIFA3, BRAF, BRCA2, BRD1, BRD3, BRD4, BRINP1, BRSK2, BRWD1, BST1, BTAF1, BTN1A1, BUB1, C12orf57, C15orf62, C19orf18, C2CD3, C2orf42, C3, C4B, CA6, CACHD1, CACNA1A, CACNA1B, CACNA1C, CACNA1D, CACNA1E, CACNA1F, CACNA1G, CACNA1H, CACNA1I, CACNA2D3, CACNA2D4, CACNB2, CADM1, CADM2, CADPS2, CAMK2A, CAMK2B, CAMK4, CAMSAP2, CAMTA1, CANX, CAPG, CAPN10, CAPN12, CAPRIN1, CARD11, CASK, CBFA2T2, CBL, CBLN1, CBS, CBX4, CBY2, CC2D1A, CCAR2, CCDC14, CCDC18, CCDC198, CCDC85C, CCDC88C, CCDC90B, CCDC91, CCL26, CCT4, CD151, CD163L1, CD276, CD300LF, CD38, CD44, CD99L2, CDC42BPB, CDCA7L, CDH10, CDH11, CDH13, CDH18, CDH22, CDH5, CDH8, CDH9, CDK13, CDKL5, CDKN1B, CDX2, CECR2, CELF4, CELF6, CELSR2, CEP135, CEP152, CEP170B, CEP290, CEP350, CEP41, CERS6, CERT1, CFAP251, CFAP45, CFAP47, CFHR2, CGNL1, CHAT, CHD1, CHD1L, CHD2, CHD3, CHD4, CHD5, CHD7, CHD8, CHD9, CHKB, CHL1, CHMP1A, CHRM3, CHRNA2, CHRNA4, CHRNA7, CHRNB3, CHRND, CHST5, CIAO1, CIB2, CIBAR2, CIC, CIMAP1D, CIROZ, CLASP1, CLASP2, CLCN6, CLCNKB, CLEC7A, CLN8, CLOCK, CLSTN2, CLSTN3, CLTCL1, CLYBL, CMIP, CNDP2, CNGB1, CNGB3, CNKSR2, CNKSR3, CNOT3, CNOT4, CNR1, CNR2, CNTN3, CNTN4, CNTN5, CNTN6, CNTNAP2, CNTNAP3, CNTNAP4, CNTNAP5, COL11A1, COL12A1, COL16A1, COL28A1, COL4A1, COL4A5, COL7A1, COLEC12, COMT, COP1, COPG2, COPS2, CORO1A, CPA5, CPD, CPT1B, CPT2, CPZ, CREB3, CREBBP, CRHR2, CRY1, CRYBG3, CRYZL1, CSDE1, CSMD1, CSMD2, CSNK1D, CSTF2T, CT45A5, CTCF, CTNNA3, CTNNB1, CTNND1, CTNND2, CTSD, CTTNBP2, CUL1, CUL3, CUL5, CUL7, CUX1, CX3CR1, CXCR3, CYFIP1, CYLC2, CYP11A1, CYP11B1, CYP1A2, CYP26B1, CYP27B1, CYP2C18, CYP2C19, CYP4F3, DAB1, DAB2, DAG1, DAGLA, DAO, DAPK1, DAPP1, DBF4B, DCAF11, DCAF13, DCAF4, DCAKD, DCTN5, DCUN1D1, DCX, DDC, DDX11, DDX24, DDX3X, DDX47, DDX53, DEAF1, DEFB124, DENND10, DENND5A, DENR, DEPDC5, DESI2, DGAT2L6, DGCR2, DGCR6, DGKK, DGKZ, DHCR7, DHFR, DHX30, DHX9, DIAPH3, DICER1, DIP2A, DIP2C, DIPK2A, DIPK2B, DISC1, DIXDC1, DLG1, DLG2, DLG3, DLG4, DLGAP1, DLGAP2, DLGAP3, DLL1, DLX1, DLX2, DLX6, DMD, DMPK, DMXL1, DMXL2, DNAH10, DNAH11, DNAH17, DNAH3, DNAH5, DNAH7, DNAH9, DNAJC13, DNAJC19, DNER, DNM1L, DNMT3A, DOC2A, DOCK1, DOCK10, DOCK4, DOCK8, DOLK, DPP10, DPP3, DPP4, DPP6, DPYD, DRD1, DRD2, DRD3, DRD4, DRP2, DSCAM, DST, DUSP15, DUSP22, DUSP3, DVL1, DVL3, DXO, DYDC1, DYDC2, DYNAP, DYNC1H1, DYRK1A, EBAG9, EBF3, EDA, EEF1A2, EFCAB13, EFCAB5, EFNA3, EFR3A, EFTUD2, EGF, EGR2, EGR3, EHD2, EHMT1, EIF3G, EIF4E, EIF4EBP2, EIF4G2, ELAVL2, ELAVL3, ELK1, ELP4, EMC4, EML1, EMSY, EN2, ENDOV, EP300, EP400, EPAS1, EPB41L1, EPB41L3, EPC2, EPG5, EPHA4, EPHA6, EPHB2, EPHB6, EPPK1, EPS8, ERBB4, ERBIN, ERG, ERMN, ESR1, ESR2, ESRRB, ESS2, ETFB, EXOC3, EXOC4, EXOC5, EXOC6, EXOC6B, EXT1, EZH2, F13A1, FA2H, FAAH2, FABP3, FABP5, FABP7, FAF2, FAM111B, FAM120A, FAM120B, FAM120C, FAM135B, FAM47A, FAM81B, FAM86B2, FAM8A1, FAM91A1, FAM9C, FAN1, FAT1, FAT3, FAT4, FBH1, FBLIM1, FBN1, FBN2, FBXL6, FBXO10, FBXO15, FBXO33, FBXO40, FCRL6, FER, FEZF1, FEZF2, FGA, FGD1, FGD3, FGF12, FGF22, FGF5, FGFBP3, FGFR2, FHIT, FLG, FLNA, FLT1, FMN1, FMR1, FN1, FNDC3A, FOCAD, FOLH1, FOXG1, FOXK1, FOXN1, FOXP1, FOXP2, FOXP3, FREM3, FRK, FRMPD4, FTH1, FTSJ1, FYB2, GABBR1, GABBR2, GABRA1, GABRA2, GABRA3, GABRA4, GABRA5, GABRB1, GABRB3, GABRD, GABRG2, GABRG3, GABRQ, GABRR1, GAD1, GADD45B, GAGE8, GAK, GALNT13, GALNT14, GALNT18, GALNT9, GALNTL5, GAN, GAP43, GARIN4, GAS2, GATM, GBE1, GCNT2, GDA, GIGYF1, GIGYF2, GIMAP8, GIT2, GJA1, GJB6, GLI2, GLIS1, GLO1, GLRA2, GLT8D1, GNA14, GNAI1, GNAS, GNB1L, GNRHR, GOLGA3, GOLM2, GPC4, GPC6, GPD2, GPHN, GPKOW, GPR139, GPR149, GPR152, GPR37, GPR85, GPRIN3, GPS1, GPX1, GRAMD2A, GRB10, GRIA1, GRIA2, GRIA3, GRID1, GRID2, GRID2IP, GRIK2, GRIK3, GRIK4, GRIK5, GRIN1, GRIN2A, GRIN2B, GRIP1, GRM1, GRM4, GRM5, GRM6, GRM7, GRM8, GRPR, GSE1, GSK3B, GSN, GSPT2, GSTM1, GSTP1, GSTT1, GTF2I, GTF2IRD1, GTF3C2, GUCY1A2, GYG2, GYPE, H2AC8, H2AZ2, HAP1, HCAR1, HCCS, HCFC1, HCN1, HDAC1, HDAC3, HDAC4, HDAC6, HDAC9, HDC, HDLBP, HECTD1, HECTD4, HECW2, HEPACAM, HEPACAM2, HERC2, HID1, HIGD2A, HIVEP3, HLA-A, HLA-B, HLA-DRB1, HLA-G, HMGN1, HNF1B, HNRNPH2, HNRNPU, HOMER1, HOXA1, HOXB1, HRAS, HS3ST5, HSD11B1, HSPBP1, HTATSF1, HTR1A, HTR1B, HTR2A, HTR3A, HTR3C, HTR5A, HTR7, HUWE1, HYDIN, ICA1, IDS, IFIH1, IFNG, IFNGR1, IGF1R, IHH, IKBIP, IL16, IL17A, IL17RA, IL18, IL1R2, IL1RAPL1, IL1RAPL2, IL20RB, IL33R, IL6, ILF2, IMMP2L, IMPDH2, INPP1, INPP5K, INTS6, INTS6L, IQCE, IQGAP2, IQGAP3, IQSEC2, IRF2BPL, IRF9, IRS1, ITGA4, ITGA5, ITGB3, ITGB7, ITIH2, ITIH6, ITK, ITPK1, ITPR1, ITSN2, JAKMIP1, JARID2, JCAD, JMJD1C, JMJD7, JMJD7-PLA2G4B, KANK1, KANSL1, KANSL2, KAT2B, KAT6A, KAT6B, KATNAL1, KATNAL2, KCNB1, KCND2, KCNH1, KCNJ10, KCNJ12, KCNJ15, KCNJ2, KCNK7, KCNMA1, KCNQ2, KCNQ3, KCNQ4, KCNS1, KCNS3, KCNT1, KCNT2, KCNV1, KCTD13, KCTD21, KDM1A, KDM1B, KDM4B, KDM5B, KDM5C, KDM6A, KDM6B, KHDRBS2, KHDRBS3, KIAA0232, KIAA1210, KIAA1217, KIAA1549, KIAA1586, KIF11, KIF13B, KIF1A, KIF2A, KIF5C, KIRREL3, KIT, KLC2, KLF16, KLHL14, KLHL6, KMO, KMT2A, KMT2C, KMT2D, KMT2E, KMT5B, KPTN, KRR1, KRT16, KRT24, KRT26, KRT31, KRT7, KRT83, KRTAP4-8, KSR2, L3MBTL1, LAMA1, LAMB1, LAMB3, LAMC3, LAPTM4B, LARGE1, LARP7, LAT, LCN10, LEP, LILRA3, LILRB2, LIN7B, LINGO2, LLGL1, LMTK3, LMX1B, LPA, LPIN1, LPL, LRBA, LRFN2, LRFN5, LRGUK, LRP1, LRP2, LRP2BP, LRPPRC, LRRC1, LRRC4, LRRC41, LRRC4C, LRRC69, LRRC7, LRRFIP1, LRRTM4, LTBP1, LUZP4, LY6G6F, LYST, LZTR1, LZTS2, MACC1, MACF1, MACROD2, MADD, MAGEC3, MAGED1, MAGEL2, MAL, MAN1B1, MANSC1, MAOA, MAOB, MAP1B, MAP2, MAP2K2, MAP2K3, MAP2K6, MAP3K15, MAP4, MAP7D3, MAPK1, MAPK10, MAPK12, MAPK13, MAPK3, MAPK4, MAPK8IP2, MARK1, MAST1, MBD1, MBD3, MBD4, MBD5, MBD6, MBOAT7, MC4R, MCAM, MCC, MCF2, MCM4, MCM9, MCPH1, MCUB, MDGA2, MDM2, MDN1, MEAK7, MECOM, MECP2, MED12, MED13, MED13L, MEF2C, MEGF10, MEGF11, MEIS2, MEN1, MET, METTL14, METTL2B, MFRP, MIB1, MICAL2, MICAL3, MICB, MID1, MIF, MINDY2, MINDY4, MKI67, MLC1, MLF1, MLH1, MLLT10, MMP19, MMP3, MMP8, MMRN2, MNT, MOB4, MOCOS, MOV10, MPDZ, MPHOSPH8, MR1, MRTFB, MS4A10, MSANTD2, MSI2, MSN, MSR1, MTCL3, MTF1, MTHFD1, MTHFR, MTHFS, MTMR12, MTMR2, MTMR8, MTMR9, MTOR, MTR, MTUS1, MTX2, MUC1, MUC12, MUC4, MXRA5, MYB, MYBBP1A, MYCBP2, MYEF2, MYH10, MYH14, MYH4, MYH9, MYO16, MYO1A, MYO1D, MYO5A, MYO5C, MYO7B, MYO9B, MYOF, MYOZ1, MYT1L, NAA15, NAALADL2, NACC1, NAPRT, NAV1, NAV2, NAV3, NBEA, NCAM1, NCAM2, NCAPD2, NCKAP1, NCKAP5, NCKAP5L, NCOA1, NCOR1, NCS1, NDE1, NDP, NDUFA5, NEB, NEFL, NELL1, NEMF, NEO1, NEXMIF, NF1, NFASC, NFAT5, NFIA, NFIX, NGF, NINL, NIPA1, NIPA2, NIPBL, NISCH, NLGN1, NLGN2, NLGN3, NLGN4X, NLGN4Y, NLRP2, NLRX1, NME7, NOS1, NOS1AP, NOS2, NOTCH3, NPAS2, NPC1, NPC2, NPEPPS, NPFFR2, NPHP1, NR0B1, NR1D1, NR2F1, NR3C2, NR4A2, NRAS, NRCAM, NRG1, NRP2, NRROS, NRXN1, NRXN2, NRXN3, NSD1, NSD2, NSMCE3, NSUN7, NT5C1B, NT5DC1, NTAN1, NTF3, NTF4, NTM, NTNG1, NTRK1, NTRK2, NTRK3, NUAK1, NUDT7, NUP133, NXPH1, NXPH3, NYAP2, OAS3, OBSL1, OCRL, ODAD4, OFD1, OGT, OPCML, OPHN1, OPRL1, OPRM1, OR10V1, OR13H1, OR1C1, OR1J1, OR2M2, OR2M4, OR2T10, OR4M2, OR52M1, OR5AC2, OR6C65, OR8H1, OR8K3, ORC4, OSER1, OSGIN1, OTOA, OTOGL, OTUD4, OTX1, OTX2, OXT, OXTR, P2RX4, P2RX5, P4HA2, PABPC4L, PACS1, PAFAH1B1, PAH, PAK6, PARD3, PARD3B, PARP8, PASK, PATJ, PAX5, PAX6, PBX1, PCCA, PCCB, PCDH10, PCDH11X, PCDH15, PCDH19, PCDH7, PCDH8, PCDH9, PCDHA1, PCDHA10, PCDHA11, PCDHA12, PCDHA13, PCDHA2, PCDHA3, PCDHA4, PCDHA5, PCDHA6, PCDHA7, PCDHA8, PCDHA9, PCDHAC1, PCDHAC2, PCDHB16, PCDHB4, PCDHGA11, PCOLCE, PCTP, PCYOX1, PDCD1, PDE1C, PDE4A, PDE4B, PDIA4, PDK3, PDK4, PDZD2, PDZD4, PDZK1, PECR, PER1, PER2, PER3, PEX7, PFKFB1, PGAP6, PGBD4, PGLYRP2, PHB1, PHF2, PHF20, PHF3, PHF7, PHF8, PHIP, PHRF1, PIAS1, PIGN, PIK3CA, PIK3CG, PIK3R2, PIMREG, PINX1, PIR, PITX1, PIWIL4, PKHD1L1, PLA2G4C, PLAT, PLAUR, PLCB1, PLCD1, PLCD4, PLEKHG3, PLN, PLOD3, PLP1, PLPPR4, PLXNA2, PLXNA3, PLXNA4, PLXNB1, PNKP, PNPLA1, POGZ, POLA2, POLR2A, POLR2M, POMGNT1, POMT1, PON1, POT1, POU3F2, POU6F2, PPFIA1, PPIP5K2, PPM1D, PPP1R15B, PPP1R1B, PPP1R3F, PPP2R1B, PPP2R5D, PQBP1, PRAMEF2, PRCP, PRDX4, PREX1, PRICKLE1, PRICKLE2, PRKCA, PRKCB, PRKD1, PRKDC, PRKN, PRODH, PRODH2, PRPF39, PRSS38, PRTG, PRUNE2, PSD3, PSEN1, PSEN2, PSMD10, PSMD12, PSME4, PTBP2, PTCH1, PTCHD1, PTCHD3, PTEN, PTGER3, PTGS2, PTH2R, PTK7, PTPN11, PTPRB, PTPRC, PTPRK, PTPRM, PTPRT, PVALB, PWWP2A, PXDN, PYGO1, PYHIN1, PZP, QRICH1, RAB11FIP2, RAB11FIP5, RAB19, RAB2A, RAB34, RAB39B, RAB43, RABGGTA, RAC1, RAD21, RAD21L1, RAD52, RAI1, RANBP17, RANBP2, RANBP6, RAPGEF4, RARS2, RASD1, RASSF5, RB1CC1, RBFA, RBFOX1, RBM27, RBM43, RBM8A, RBMS3, REEP3, RELN, RERE, REST, RFX2, RFX3, RFX8, RGMA, RGS7, RHEB, RHOXF1, RIC1, RIMBP2, RIMS1, RIMS3, RIPK2, RIPK4, RIT2, RLIM, RNF135, RNF213, RNF32, RNF38, RNPS1, RO60, ROBO1, ROBO2, ROBO3, ROBO4, RORA, RORB, ROS1, RPL10, RPL19, RPP25, RPS23, RPS24, RPS6KA2, RPS6KA3, RPS6KA6, RRM1, RTF1, RTL4, RTN2, RTN4RL1, RUBCN, RUFY3, RUVBL1, RYR2, RYR3, SACS, SAE1, SAMD11, SATB2, SATL1, SAXO6, SBF1, SCARB2, SCFD2, SCN10A, SCN1A, SCN2A, SCN3A, SCN4A, SCN5A, SCN7A, SCN8A, SCN9A, SCP2, SCRIB, SCUBE2, SDC2, SDK1, SDR39U1, SEC14L1, SEC23A, SEMA4G, SEMA5A, SEMA6B, SEMG2, SERPINA10, SERPINB4, SERPINE1, SESN2, SETBP1, SETD1B, SETD2, SETD5, SETDB1, SETDB2, SEZ6L, SEZ6L2, SFTPD, SGSH, SGSM3, SH2B1, SH3KBP1, SH3TC2, SHANK1, SHANK2, SHANK3, SHOX, SIK1, SIN3A, SIPA1L1, SIX2, SLC12A2, SLC12A5, SLC16A3, SLC16A7, SLC17A3, SLC17A9, SLC1A1, SLC1A2, SLC1A3, SLC22A14, SLC22A15, SLC22A23, SLC22A25, SLC22A9, SLC23A2, SLC24A2, SLC25A12, SLC25A14, SLC25A24, SLC25A27, SLC25A39, SLC25A43, SLC26A5, SLC27A4, SLC29A4, SLC2A1, SLC30A3, SLC30A5, SLC30A6, SLC33A1, SLC35A3, SLC35B1, SLC38A10, SLC39A11, SLC39A5, SLC45A1, SLC4A10, SLC60A2, SLC6A1, SLC6A13, SLC6A3, SLC6A4, SLC6A8, SLC7A3, SLC7A5, SLC7A7, SLC9A1, SLC9A6, SLC9A9, SLCO1B3, SLCO1C1, SLFN5, SLIT3, SLITRK5, SLITRK6, SLK, SMAD2, SMAD4, SMARCA2, SMARCA4, SMARCA5, SMARCC1, SMARCC2, SMARCE1, SMC1A, SMC3, SMCHD1, SMG6, SMS, SMYD3, SNAP25, SNAPC5, SNCAIP, SND1, SNRK, SNRPN, SNTA1, SNTG1, SNTG2, SNX14, SNX19, SNX2, SNX5, SOD1, SORCS1, SORCS3, SOS1, SOX5, SOX7, SPAG17, SPARCL1, SPAST, SPATA13, SPATA21, SPATA31F1, SPATA32, SPP1, SPP2, SPRY3, SPTAN1, SPTB, SPTBN5, SRCAP, SRD5A2, SRGAP3, SRPK2, SRRM4, SRSF11, SRSF7, SSRP1, SSTR3, SSX1, SSX3, ST3GAL6, ST6GAL2, ST7, ST8SIA2, STAG1, STAM, STARD6, STAT1, STAT2, STAU2, STK39, STX1A, STXBP1, STXBP3, STXBP5, STXBP5L, STYK1, SUCLA2, SUCLG2, SUGCT, SULT1C3, SUMF1, SUOX, SUPT16H, SV2B, SVIL, SYAP1, SYN1, SYN2, SYN3, SYNE1, SYNGAP1, SYNJ1, SYT1, SYT17, SYT3, TAAR2, TAF1, TAF1C, TAF1L, TAF6, TAFA1, TANC2, TAOK3, TAS2R3, TBC1D23, TBC1D24, TBC1D30, TBC1D31, TBC1D5, TBC1D7, TBL1X, TBL1XR1, TBR1, TBX1, TBX18, TBX6, TCF12, TCF20, TCF3, TCF4, TCF7L1, TCF7L2, TDO2, TECTA, TENM1, TERB2, TERF2, TERT, TET1, TET2, TEX13B, TGFB1, TGM1, TGM3, TGM4, TH, THAP8, THBS1, THRA, THSD7A, THSD7B, TIMELESS, TJP2, TLK2, TM4SF19, TM4SF20, TMC3, TMEM231, TMLHE, TNF, TNFSF18, TNIP2, TNKS, TNN, TNRC18, TNRC6B, TOMM20, TOP1, TOP2B, TOP3B, TOPORS, TPBG, TPGS1, TPH2, TPK1, TPO, TRA2B, TRAF7, TRAPPC14, TRAPPC6B, TRAPPC9, TRHR, TRIM17, TRIM23, TRIM33, TRIM9, TRIO, TROAP, TRPC6, TRPM1, TRPM7, TRPV4, TRRAP, TSC1, TSC2, TSHZ3, TSN, TSPAN12, TSPAN17, TSPAN7, TSPOAP1, TTF2, TTI2, TTN, TUBA1A, TUBB2A, TUBGCP4, TUBGCP5, TUSC3, TWIST1, TXLNB, TYK2, TYR, UBA6, UBA7, UBE2H, UBE2T, UBE3A, UBE3B, UBE3C, UBL7, UBN2, UBR3, UBR5, UBR7, UCN3, UGT2A1, UGT2B10, UIMC1, UNC13A, UNC13B, UNC79, UNC80, UNC93A, UPB1, UPF2, UPF3B, UPP2, UQCRC2, USH2A, USP15, USP30, USP45, USP46, USP54, USP7, USP9X, USP9Y, UTP6, UTRN, VASH1, VAV3, VCP, VIL1, VIP, VIPR2, VLDLR, VPS13B, VRK3, VSIG1, VSIG4, VWA3B, WAC, WDFY3, WDR26, WDR31, WDR4, WDR90, WDR93, WNK3, WNT1, WNT2, WNT7A, WNT7B, WWC3, WWOX, XIRP1, XPC, XPO1, XPO5, XRCC4, XRN2, YEATS2, YPEL5, YTHDC1, YTHDC2, YWHAE, YWHAG, YY1, ZAN, ZBTB16, ZBTB20, ZBTB41, ZC3H12B, ZC3H14, ZC3H4, ZCCHC13, ZEB2, ZFHX3, ZFP69, ZFPL1, ZFR2, ZFYVE26, ZKSCAN5, ZMYM2, ZMYND11, ZNF157, ZNF18, ZNF213, ZNF292, ZNF311, ZNF318, ZNF335, ZNF385B, ZNF407, ZNF420, ZNF45, ZNF451, ZNF462, ZNF517, ZNF536, ZNF548, ZNF559, ZNF626, ZNF630, ZNF638, ZNF668, ZNF683, ZNF713, ZNF75D, ZNF77, ZNF774, ZNF778, ZNF780B, ZNF79, ZNF8, ZNF804A, ZNF81, ZNF813, ZNF827, ZSCAN29, ZSWIM5, ZSWIM6, ZWILCH

Column: 12920_2020_693_MOESM10_ESM.docx-0-Gene_Symbol
Caption: GABRG3, NTM, SNRPN, OTX1, FOXG1, TSHZ3, CDH18, GABRB3, GATM, HTR2A, DHCR7 and NLRP2 (Table **S6**)  Additional file 10: Table S6. The common genes of normal human brain differentially expressed genes, imprinted genes and autism-related genes
Genes (13): CDH18, DHCR7, FOXG1, GABRA5, GABRB3, GABRG3, GATM, HTR2A, NLRP2, NTM, OTX1, SNRPN, TSHZ3
